Paper: PMC7439339
Gene lists read by software from the paper's tables and supplementary files (Rummagene). Names were converted to human gene symbols, whatever the organism studied; row order is not kept.

Column: JCLA-34-e23304-s001.docx-3-Genes
Caption: obtained from Biovector. Transfection was conducted using Lipofectamine 3000. Primers were listed in Table **S1**  Supplementary Material  Click here for additional data file
Genes (5): UBXN7, SNX27, ZNF326, CISD1, UBE2K
